Paper: PMC12224841
Gene lists read by software from the paper's tables and supplementary files (Rummagene). Names were converted to human gene symbols, whatever the organism studied; row order is not kept.

Column: 40246_2025_Article_789.nxml-Table_1-Gene; 40246_2025_789_MOESM1_ESM.xlsx-Table_S22-Unnamed_8
Genes (15): DGAT2, FLRT1, FRMD5, HGFAC, HSPA4, LCMT2, LDLR, OVOL1, PTPN11, RBM6, SH2B3, SNX13, SPI1, TRAIP, UVRAG

Column: 40246_2025_789_MOESM1_ESM.xlsx-Table_S6-Unnamed_10; 40246_2025_789_MOESM1_ESM.xlsx-Table_S6-Unnamed_11
Genes (38): AGBL2, AMBRA1, AMIGO3, APLNR, ARHGAP1, ATG13, ATXN2, BTNL2, CAMKV, CARF, CELF1, CKAP5, CSTPP1, CUX2, DGKZ, F2, GALNT2, HARBI1, HLA-DRB5, ICA1L, LRCH1, LRP4, LRRC55, MAP3K11, MLXIP, MON1A, MT3, NBEAL1, NPC1, NUP160, OVOL1, PACSIN3, RBM5, RBM6, RMC1, RNF123, RPH3A, ZNF408

Column: 40246_2025_789_MOESM1_ESM.xlsx-Table_S7-Unnamed_10; 40246_2025_789_MOESM1_ESM.xlsx-Table_S7-Unnamed_11
Genes (27): ATXN2, CARF, CMIP, CUX2, CYP20A1, CYP26A1, EXOC6, FAM117B, FOSL1, HLA-DRB5, HSD17B12, ICA1L, LRCH1, LRP4, MON1A, MT1B, MT1F, MT3, NBEAL1, NUP160, OVOL1, PACSIN3, PHETA1, RBM6, RMC1, RPH3A, TCP11

Column: 40246_2025_789_MOESM1_ESM.xlsx-Table_S8-Unnamed_10; 40246_2025_789_MOESM1_ESM.xlsx-Table_S8-Unnamed_11
Genes (32): ADRB1, AGBL2, AMIGO3, BMPR2, CAMKV, CAPN3, CCDC88B, CDHR4, CELF1, CUX2, DUS2, FADS3, FAM117B, FLRT1, FNBP4, GFOD2, GMPPB, INKA1, IP6K1, JMJD1C, KCTD19, MACROD1, MTCH2, NUP160, PI4KB, PTPMT1, RNF123, RPS6KA4, TERB1, TRAIP, UBA7, UVRAG

Column: 40246_2025_789_MOESM1_ESM.xlsx-Table_S9-Unnamed_10; 40246_2025_789_MOESM1_ESM.xlsx-Table_S9-Unnamed_11
Genes (19): ADRB1, AGBL2, AOC1, BMPR2, CAPN3, CCDC33, CELF1, CPNE2, CSTPP1, CUX2, FAM117B, FNBP4, MTCH2, NDUFS3, NUP160, PTPMT1, UVRAG, VPS39, ZNF106

Column: 40246_2025_789_MOESM1_ESM.xlsx-Table_S10-Unnamed_10
Genes (43): ABO, ACAD10, AGBL2, AKR1C3, AKR1C8, ALDH2, ARFRP1, ARIH2, ATXN2, BRAP, CELF1, CKAP5, CPS1, CSTPP1, CUX2, F2, FES, FLRT1, FURIN, HECTD4, KANK2, KCNK5, LDLR, LPA, LRP4, MT1H, NAA25, NUP160, OR9G4, OVOL1, PACSIN3, PTPN11, RBM5, RBM6, RPL6, SH2B3, SLC12A2, TGM7, TPM1, TRAFD1, WARS1, WDR25, ZFP57

Column: 40246_2025_789_MOESM1_ESM.xlsx-Table_S10-Unnamed_11
Genes (41): ACAD10, AGBL2, AKR1C3, ALDH2, ARFRP1, ARIH2, ATXN2, BRAP, CELF1, CKAP5, CPS1, CSTPP1, CUX2, F2, FES, FLRT1, FURIN, HECTD4, KANK2, KCNK5, LDLR, LPA, LRP4, MT1H, NAA25, NUP160, OR9G4, OVOL1, PACSIN3, PTPN11, RBM5, RBM6, RPL6, SH2B3, SLC12A2, TGM7, TPM1, TRAFD1, WARS1, WDR25, ZFP57

Column: 40246_2025_789_MOESM1_ESM.xlsx-Table_S11-Unnamed_10
Genes (35): ACAD10, AKR1C3, AKR1C4, AKR1C8, ALDH2, ARIH2, ATXN2, BRAP, CALCRL, CSTPP1, CUX2, CYP26A1, FES, FOSL1, FURIN, HECTD4, LDLR, MT1E, MT1H, MYO5B, NAA25, NUP160, PACSIN3, PTPN11, RBM6, RPH3A, RPL6, SH2B3, SLC6A4, TFPI, TGM7, TPM1, TRAFD1, WARS1, WDR25

Column: 40246_2025_789_MOESM1_ESM.xlsx-Table_S11-Unnamed_11
Genes (34): ACAD10, AKR1C3, AKR1C4, ALDH2, ARIH2, ATXN2, BRAP, CALCRL, CSTPP1, CUX2, CYP26A1, FES, FOSL1, FURIN, HECTD4, LDLR, MT1E, MT1H, MYO5B, NAA25, NUP160, PACSIN3, PTPN11, RBM6, RPH3A, RPL6, SH2B3, SLC6A4, TFPI, TGM7, TPM1, TRAFD1, WARS1, WDR25

Column: 40246_2025_789_MOESM1_ESM.xlsx-Table_S12-Unnamed_10; 40246_2025_789_MOESM1_ESM.xlsx-Table_S12-Unnamed_11
Genes (33): ARFGAP2, ATF6B, ATXN2, CASZ1, CKAP5, CSTPP1, CTSA, DDB2, EXOC6, F2, GALNT2, HLA-DRA, HSPA4, HTT, KCNK3, LRP4, MAP3K11, NAT2, NCOA5, NPC1, OVOL1, PINX1, RGS12, RMC1, SH2B3, SLC4A1AP, SLCO1A2, SLCO1B1, STARD9, TNXB, WNT2B, ZCCHC10, ZNF408

Column: 40246_2025_789_MOESM1_ESM.xlsx-Table_S13-Unnamed_10; 40246_2025_789_MOESM1_ESM.xlsx-Table_S13-Unnamed_11
Genes (21): ATXN2, BRAP, CASZ1, CDKN1A, EXOC6, FUT2, HLA-DRA, HOXC4, HSPA4, LCORL, LRP4, NAT2, PINX1, RGS12, RMC1, SH2B3, SLC22A1, SLC4A1AP, SLCO1A2, SLCO1B1, ZCCHC10

Column: 40246_2025_789_MOESM1_ESM.xlsx-Table_S14-Unnamed_12; 40246_2025_789_MOESM1_ESM.xlsx-Table_S14-Unnamed_13
Genes (27): ADRB1, AOC1, CAPN3, CCDC33, CMIP, CPNE2, CSTPP1, CUX2, EXOC6, FADS3, FAM117B, GALNT2, GFOD2, HLA-DRB5, ICA1L, JMJD1C, MACROD1, MLXIP, MT1F, NUP160, PI4KB, RBM6, RMC1, RPH3A, TRAIP, UVRAG, ZNF106

Column: 40246_2025_789_MOESM1_ESM.xlsx-Table_S15-Unnamed_12
Genes (26): ABO, AKR1C4, AKR1C8, ARFRP1, ARIH2, CPS1, CSTPP1, CYP26A1, FLRT1, FOSL1, FURIN, KANK2, LPA, MT1H, MYO5B, OR9G4, OVOL1, PTPN11, RBM6, SH2B3, SLC6A4, TFPI, TGM7, TPM1, WARS1, ZFP57

Column: 40246_2025_789_MOESM1_ESM.xlsx-Table_S15-Unnamed_13
Genes (24): AKR1C4, ARFRP1, ARIH2, CPS1, CSTPP1, CYP26A1, FLRT1, FOSL1, FURIN, KANK2, LPA, MT1H, MYO5B, OR9G4, OVOL1, PTPN11, RBM6, SH2B3, SLC6A4, TFPI, TGM7, TPM1, WARS1, ZFP57

Column: 40246_2025_789_MOESM1_ESM.xlsx-Table_S16-Unnamed_12; 40246_2025_789_MOESM1_ESM.xlsx-Table_S16-Unnamed_13
Genes (19): CASZ1, CDKN1A, CSTPP1, EXOC6, FUT2, GALNT2, HLA-DRA, HSPA4, KCNK3, LCORL, NAT2, PINX1, RGS12, RMC1, SLC22A1, SLC4A1AP, SLCO1B1, STARD9, TNXB

Column: 40246_2025_789_MOESM1_ESM.xlsx-Table_S18-Unnamed_2; 40246_2025_789_MOESM1_ESM.xlsx-Table_S18-Unnamed_3
Genes (7): ADRB1, ATXN2, BRAP, CELF1, CUX2, ICA1L, SH2B3

Column: 40246_2025_789_MOESM1_ESM.xlsx-Table_S20-Unnamed_18; 40246_2025_789_MOESM1_ESM.xlsx-Table_S20-Unnamed_19
Genes (28): ACAD10, ALDH2, ATXN2, BRAP, CDHR4, CUX2, DGAT2, FERMT3, FLRT1, FRMD5, HECTD4, HGFAC, HSPA4, LCMT2, LDLR, NAA25, OVOL1, PTPMT1, PTPN11, RBM6, RPL6, SH2B3, SNX13, SPI1, STIP1, TRAFD1, TRAIP, UVRAG
